Paper: PMC3508681
Source: Rummagene, which extracts columns of genes from supplementary tables. Genes are given as human symbols even where the study used another organism, and not in the table's order.

Column: v1.xml-TABLE_1-Metastasis_suppressor_gene
Genes (14): AKAP12 BRMS1 CCN2 CD44 DCC DLEC1 KISS1 MAP2K4 MAP2K6 MAP2K7 MED23 PEBP1 RECK SMAD7
